Source: Rummagene, which extracts columns of genes from supplementary tables. Genes are given as human symbols even where the study used another organism, and not in the table's order.

Genes (73): ADGRG1, BACH1, BANK1, BBC3, BCL2L11, BPIFA1, CCND1, CD3G, CD4, CD70, CD8A, CDH1, CDH17, CDKN1A, CHGA, CLDN18, CLTC, COL1A1, COL1A2, COL3A1, CSAG2, CXCL1, CXCL11, CYP2W1, DKK4, EPAS1, EPCAM, ERBB2, FCER2, FCGR2B, FCRL3, FSCN1, FUS, GAST, GPR183, GUSB, HIF1A, HORMAD1, HPRT1, ICAM1, IFITM1, IGLL1, IL10, INHBA, MET, MIA, MMP10, MS4A1, MX1, MYC, NIBAN3, ODAM, OLFM4, PCNA, PDLIM7, PPARG, PTEN, PTGS2, PTPRC, REG4, SDC1, SERPINH1, SLC2A1, SLC2A3, SPARC, SPP1, SULF1, TBP, THY1, TNFSF9, TRAF1, TYMS, VEGFA
Column: 1750-9378-7-21.nxml--Gene_symbol
Caption: 73 human mRNAs, 7 latent and 9 lytic EBV mRNA transcripts as well as EBER**1**  RNAs targeted in the GastroGenus v1™ panelGastric cancer specific RNAs and gastrin signalling factorsREG4OLFM4DKK4ODAMCSAG2MIACYP2W1HORMAD1MMP10FUSCLDN18SERPINH1THY1INHBACXCL1SPARCSPP1SULF1COL1A1COL1A2COL3A1CDH1EPCAMGASTCDH17CHGAPTGS2MYCCCND1EBV-related inflammatory response genes and NFKB signaling factorsPLUNCMETBACH1BBC3CXCL11CDKN1AFCRL3CD70FSCN1TNFSF9BCL2L11PTENPCNAGPR183MX1IFITM1FCGR2BICAM1TRAF1FCER2IL10Hematopoietic cell markersPTPRCMS4A1IGLL1BANK1FAM129CMUM1SDC1CD4CD8ACD3GGPR56Pharmacogenetic factors impacting drug responseERBB2PPARGTYMSHIF1AEPAS1VEGFASLC2A3SLC2A1Epstein-Barr virus (EBV) RNAs:LMP1LMP2AEBNA1EBNA1,QUKEBNA2EBNA3AEBNA-LPEBER1EBER2BZLF1BMRF1BHRF1BCRF1BARF1BRLF1BLLF1BALF5BXLF1Human cytomegalovirus (CMV) RNAs:UL83UL54Housekeeper RNAsCLTCGUSBTBPHPRT1

Paper: PMC3598565
